Source: Rummagene, which extracts columns of genes from supplementary tables. Genes are given as human symbols even where the study used another organism, and not in the table's order.

Genes (5): GLP1R, IL6R, KCNQ1, TCF7L2, WFS1
Column: 13300_2018_449_MOESM1_ESM.docx-0-Gene; 13300_2018_449_MOESM1_ESM.docx-2-Gene; 13300_2018_Article_449.nxml--Gene-SNP
Caption: Supplementary material 1 (DOCX 143 kb)

Paper: PMC6064580
